Gene lists read by software from the paper's tables and supplementary files (Rummagene). Names were converted to human gene symbols, whatever the organism studied; row order is not kept.

Genes (5): RGN, SERPINB1, PSMA1, GC, LIPG
Column: fpubh-13-1628610.nxml-Table_2-Variable

Paper: PMC12440927
